Gene lists read by software from the paper's tables and supplementary files (Rummagene). Names were converted to human gene symbols, whatever the organism studied; row order is not kept.

Genes (1139): RPL22L1, ART1, UBE2J2, ASB7, PGLS, PREB, SAP30, EHD2, FCF1, CYGB, SRPX, ZNF106, LDHA, PCYT1A, FAM20C, SERP1, PCMT1, RNF220, NFKBIE, ANKRD10, FLOT2, RCN1, SCAMP2, EPN2, MAN2A2, HECTD1, LONP1, CASQ2, MMP2, BACH1, POLR3C, BRI3, EEF2K, SHOX, PRPS1, CHORDC1, GCDH, TFPI2, CRISPLD1, FKBP10, HK1, CNMD, CAPNS1, HACD1, ASAP3, RNF112, SYNPO2, ANK2, RPL3L, IST1, KLF4, MTRF1L, COL4A5, ALOX5AP, FCN2, COQ3, COL1A2, HAPLN3, SNTA1, POGLUT2, NTMT2, APP, P4HA2, PET100, FGFR1, DDX5, CDNF, CAPZB, PCOLCE2, SH3RF3, CHPF2, EIF4G3, MYBPC3, RHOB, PDGFRL, HSPG2, XTBD1, UBE4B, KIAA1217, POLD3, SERPINB6, TMEM131, PRDX1, BAG2, RPL10, MFAP2, PFKM, PTGS1, DYNC1H1, LRRN4CL, CARNS1, HSD17B1, STARD8, LLGL1, PLGRKT, CDC50B, INO80C, WDTC1, ACTR8, MATN4, PRKAA2, RPS17, CCDC137, TGM1, VCAN, UTP23, SH3BGR, PLPP3, AGAP3, PSAT1, ANXA3, FAT4, TGS1, FBXO42, EMID1, CLDN1, MROH1, DLAT, UTP18, ARL2, PFN1, HIGD1A, SCO1, SFRP2, ACOT9, HOXA10, EIF5B, TAAR1, NDUFV2, RAB32, GPC5, OSER1, TRIM54, HAUS2, NAXD, PGAM2, MT-CO1, B3GNT7, BDP1, LGMN, ZNG1A, RAB7A, TSPAN5, EMP2, DHFR, LYPLA1, SVEP1, METAP2, FAM131C, ABCA8, ARAP1, HSPB7, RPS19, DIMT1, SYTL2, KAZALD1, INMT, SNRNP200, GCLC, MT-CO2, DUSP6, YWHAH, ARRDC2, PIP5K1A, PDIA3, SRL, AGMAT, TPCN2, NDUFA2, UBA52, EXOSC8, TNXB, GTF2H5, ASB12, ANO5, SGCE, SPRY1, NIPSNAP3A, AGL, PRDX2, CMC1, SCRN3, MYBPC2, CLTB, THBS3, CLIP1, VPS26C, BUB1, CLEC2D, NMNAT1, VPS37B, SRPK3, SLC25A15, PLEKHA7, AMN1, NOMO1, PNMA2, PTGR2, VPS52, HGS, PSMD6, ECE1, RANGRF, TCAP, SLC8B1, PHF20, SLC16A5, KLHL38, VPS4B, SLC25A12, RRP1B, RAB6A, CD81, CHD1, MAX, HAX1, NMRAL1, CCNB3, POLR2J, TNNC1, RRP15, TMEM94, NIPSNAP2, OSBP2, ATP13A1, MAT2A, MKLN1, TXLNB, H3-3A, MTLN, CAV3, MYH4, C11orf96, SLC35E4, UBQLN4, FSTL3, SLC4A1AP, OMD, FNIP1, G3BP1, NME3, TENM3, KIAA0408, ASB15, AOPEP, DUT, ZFP36, ARIH2, TMEM14A, COL12A1, ATP5MC2, ZFYVE1, ROMO1, RPS9, ACOT1, SF3A2, CHST2, MYH6, ZC3H15, FXR2, CACNA2D1, MTRFR, PLIN3, ANGPTL1, RNF31, RIPOR2, TLN2, PGM1, CHTF8, THSD4, FKBP7, ZC3H18, RNASEH2A, FKBP1B, TMEM63B, LDB1, MYH13, SCAF11, TEX2, PBX1, CCN1, OMA1, MYBPC1, TMSB10, NUP214, RBM6, GMPS, LCP1, SELENOP, F11R, PUM3, NQO1, NDUFA11, SETX, ACTA1, PI16, UTP14A, BCAT1, PFKFB3, GPI, CTBP2, ATP6V1B2, RFX5, TCEA2, CTSL, NDUFB3, COL5A2, MLIP, SUPT6H, VCL, COL9A1, YLPM1, RPS26, LRPAP1, CAV2, NDUFA6, COL4A1, MYCBP2, STBD1, CD9, SYNPO, CSRP1, MATN1, CAPZA2, PISD, RIDA, MXRA5, MICOS10, MYH8, RSF1, SAT1, WWTR1, SRRM1, SFPQ, STAT5B, TRIP4, HIC1, UBR4, NADSYN1, IFRD2, PSMC4, CPZ, SCAF4, VWA5A, GPD1, TATDN1, MYL11, MPC1, CRAT, DRAP1, PRKAG3, KYAT3, GPS2, PRDX3, ATRN, WDR43, COL6A3, APCDD1, RPL30, PMF1, FKBP9, CDS1, ADM, POSTN, NSRP1, NDUFA5, TYMS, TRIM55, MLF1, TSC22D2, SGCB, CEBPB, POGZ, DDX23, MICAL3, PDLIM4, UCP3, COL5A1, RPS14, YTHDC1, FBXL3, TNNT3, GRINA, MSTN, CWC22, EPDR1, PIM3, IPO9, DDX27, OAT, ACTA2, KLHL29, LRTM1, RNF7, C17orf67, PPID, DLGAP5, APLN, OPTN, POLR2A, CDC42EP4, HDGFL3, TUBB, COA1, DDI2, HSD17B14, DUSP19, STEAP1, CTSB, KIF23, ARID4B, ASH1L, GTPBP2, B3GNT2, QDPR, GRHPR, TMEM35B, PDK2, RNF24, PDE12, GALE, CEP68, ARHGEF2, ARHGDIB, EIF4ENIF1, IP6K1, DNASE2B, TSPAN2, MMP13, CSRP3, PAFAH1B3, RTCA, ANGPTL7, MMP25, RETREG1, RPS3, CDCA7, SCX, RBP4, STRN3, TECR, PPIB, VIT, XRN2, ENTPD5, RABGAP1, UQCR11, ARL9, TNNT1, ANO1, CNPY2, HBB, RRAGA, NONO, UFD1, HERPUD1, SCAMP3, ANXA6, COX7B, HDHD2, NDUFA8, COX6A1, KIF20A, CCN4, FAM20A, NRBF2, PARK7, SLIT2, MYL7, ERV3-1, ATP5F1D, WDR82, RPL27, MIA3, BIRC3, NUTF2, ACAA2, KRAS, FKTN, DAO, UBB, MICAL2, UGP2, MCFD2, RBMX2, HIBADH, MAOA, TNC, CAV1, CKAP4, ETFDH, GPX7, MRPS23, GAS1, COCH, COL11A1, RPL36A, UQCR10, SRI, NDUFB5, POLDIP2, RGMA, GATB, RPS28, SFRP1, PLAC9, PSMD8, PTP4A3, VPS37A, FABP3, CTNNA1, NUDT2, ZHX2, SEPTIN10, CDH11, USP25, ATP5MF, COL9A3, ETNK1, FAF1, SSPN, ANKIB1, MYOZ3, NFS1, TNFRSF12A, CDK13, TRAK1, DCTN3, PRCC, EXOSC4, SULF1, FH, IFI35, CNOT8, SYNC, FSTL1, DGCR6, SGCG, CREB3L1, LAGE3, NPC2, CCDC86, USP24, SF3B4, EGFL8, GGNBP2, MYBPH, SLC26A11, RPS20, EPYC, RAVER2, MAPK12, ANAPC13, ATP5F1E, GNL2, WDR59, CTSA, SRXN1, WDR83OS, PDCD2, DDX49, SLC22A31, NPC1, KAT8, UPB1, NTPCR, ANKEF1, TNS1, AMFR, CRABP2, CCDC59, CDK11A, H2AZ2, REEP1, TIMM10, CAPN1, WFDC1, CRTC2, RPS11, AMPD1, TMED10, ZFYVE27, TBXAS1, NFYB, HINT1, MAP4, PCF11, CRIP3, TRAPPC10, ABCA2, AMPD3, PTPMT1, SNRPB2, FLVCR2, PPIC, MYO18A, ANKRD17, COL1A1, PSMD10, HOXC4, TMBIM4, TTI2, NDFIP2, TPR, MGP, CPNE8, MYL2, RPS12, NGB, SYNE1, ZXDC, PGP, CTSS, PYGM, EIF2D, MST1, ECI2, PDF, RYR3, RPL11, MMP28, RAB5B, FTSJ1, DYNLL1, LAMB1, ASB2, CLCN1, ASPM, TFG, MYL1, UPF3B, CETN2, NOP14, CTXN3, ING2, CRIP2, URI1, BZW2, SMG5, NUDCD3, TGFBI, TRAPPC8, MICA, CENATAC, GRWD1, MYL4, BNIP3, RAPH1, FBXO32, CHODL, CCDC6, NUP35, C6orf62, TCEANC2, TROAP, SYAP1, MYH7, DUSP18, GSN, EEF1D, NDUFB2, ERVW-1, RASD1, PEBP4, MFAP4, NDUFB8, USP48, LOXL3, RABGGTA, APOBEC2, LRRC17, C1orf53, VMA12, FKBP14, PAAF1, ETV4, EIF4E, GOT1, BBOX1, RIPK3, PLEKHM2, AKR1D1, COL6A2, KLHL31, NT5E, FXYD6, NOPCHAP1, MRPL35, UBL3, NMRK2, PMP22, TMEM119, SERPINH1, HEATR3, ITGAM, NLRP3, KEAP1, ACTG1, FAIM, DTD1, CLEC3B, OGN, MSL1, RPS2, LPCAT3, ALDH9A1, DPT, ANKMY2, PRDX5, FAU, U2SURP, MT-ND2, ARPIN, MYOZ1, UBE2J1, KHSRP, ZNF2, RBL1, TUBB4A, RRM2, FRYL, GAPDH, MLLT11, GPCPD1, CSTB, ANXA5, MEOX1, BCLAF3, FBN1, SRSF11, DDX56, TNFRSF6B, XRCC3, ATF4, GPAT4, BTBD10, LPAR4, MKRN1, SLC16A3, CALCOCO2, RBM25, MCUB, TUBA1A, ENOPH1, MGMT, TCF4, TMEM200B, PTPN11, PPARG, GLYAT, PXDN, LONRF1, TCIRG1, FILIP1L, LDHD, HERC2, DCAF15, PALM, ATG2B, LUM, PAPLN, GID8, VPS13D, NEB, MPI, OTOS, SERTAD4, PTPN2, HSPB1, CLCN5, NCAPD3, VAMP5, MAST2, COG1, NUFIP2, XPOT, PSAP, CMC4, SERPINF1, MAD2L1, HERC4, PYGB, MYH2, MAP1LC3A, ACYP2, SLC35F6, MARK2, CSRP2, AAMDC, AVPI1, CERS5, RNF25, GPBP1, CRYAB, NOLC1, KERA, TMEM233, JTB, WDFY2, BOC, KPNA2, NDUFB11, L3MBTL3, RGS16, IQGAP3, FUCA2, AP1S2, CREB3L3, NTN1, MRPS10, CENPV, ARK2N, ALDH1A1, FAM185A, HIF1AN, CRP, MRPL53, COX4I2, CCNL1, SCARA5, CEBPD, SQOR, MTMR3, MPHOSPH10, AOC3, ANXA11, DBN1, SCIN, HNRNPH1, PPL, UBE2R2, CTSC, MT-ND1, CA2, HSP90AB1, RTKN, RPS18, TSPAN3, ALPL, SPTAN1, SEMA3B, SOX5, MSRA, FAM78B, CFAP70, IMMT, NFAT5, CENPW, TNFRSF1A, MRPL11, AHSA1, SERINC1, CPA3, RPL29, PCDH18, XPNPEP2, SF3B1, UBE2D4, EBP, BAK1, RIMOC1, MYOM2, ABI3BP, ATRAID, MRPL55, TIGD1, RPS25, UTP11, PDXK, PSMB6, HNRNPR, IPO4, ADAP2, TRPM7, CNDP2, PDHA1, ANKRD50, DCN, DNAJC1, SLC2A4, RPS23, ECHS1, ARHGAP35, LSM6, PEBP1, GSTO1, RRP1, FBP2, TUBB4B, APOO, NUDT5, BOK, PHF13, FNTA, IGFBPL1, GFUS, DDX18, RPS21, LATS1, TSNARE1, AKR1C3, HSPA8, SDC3, RAB18, SEC22A, GON4L, BMP1, MLKL, MYOM1, COL4A6, RPS27, NOP2, PLCXD1, AFF3, MIA, FRY, RETN, PGM5, ETFB, SESN2, BCAT2, MT-ND4, AGPAT1, PRKAA1, PHF12, FBN2, PDE4DIP, LOXL1, COX8A, CAPN2, ACAN, SERPIND1, LCORL, RNF40, RPL21, JUN, EFTUD2, CASP6, ZNF384, LAMA3, MVB12B, SULF2, RNLS, R3HDM4, RBM20, NFE2L1, ANKRD9, NDUFA10, ANXA4, COMMD9, GMDS, C3orf18, UBR1, PEPD, LRRC20, LAMA4, TRMT1, AIMP1, POLR2L, ADK, PTRHD1, TBC1D15, EFNA5, UBR7, GSTK1, LTBP4, CLU, SNN, SPARC, RPL6, PSMD12, LRRC47, ANAPC10, TBCA, AK1, WDR74, TIMM44, ZC3H13, UTP4, USP13, NOB1, OBSL1, SUCLA2, UGDH, BCHE, PPP2R2A, LYZ, SESN3, DNAJA1, KCMF1, PAIP2B, CSDE1, ZNF319, AKR1B1, DNPH1, GATAD2B, CMKLR1, BCKDHB, ADPRH, TSPAN13, TP53BP2, TMEM143, GNS, NINJ2, TIAL1, TMT1A, HSP90AA1, CKM, SMIM20, STARD10, EXT1, EIF2B4, NID2, UFL1, GRB7, LIMS1, SEC24D, SEPHS2, WAS, SRRM2, TERF2, DNM1, ABHD4, ISCU, SGSH, MT-ND3, ADRM1, RPL18, RNF167, PSMC5, RPS7, SP2, PUDP, VAPA, RNF113A, MIEN1, PEX19, SLC25A28, PPP1R13L, RPLP0, ATF5, BMPR1B, RTN4, LRRFIP2, RPF2, TTN, TMED7, NUAK1, PHPT1, GBX1, HNRNPL, SDCBP, TRAF4, RPL23, COPB1, KDM3B, SLC2A6, ESYT1, ASNS, HJV, COP1, LTBP1, BOLA1, KLHL41, NDUFA7, SYPL2, VEZF1, S100A10, MTR, WDR12, ATG9A, PRKG1, CDKN2A, RPLP2, PUS3, PLAAT2, ATP5MC3, DFFB, NAA35, SYNE3, SRSF1, NAPA, OSBPL11, UCP2, GALM, ANGPTL4, MRPL58, ZNF706, ILK, SLC37A4, SRSF7, PDLIM5, HNRNPH3, KANSL2, HMOX1, NDUFS3, SLC25A33, PARP14, ADH4, LDLR, EXOSC10, UBE3C, ASMT, RPL38, PDPR, TAF9, BAX, OST4, KAT6B, TOP2A, SRSF6, KRIT1, ZSWIM1, VPS39, GALNT18, RCAN1, AEBP2, GDI1, UBXN4, PIEZO1, MYH1, PLPBP, NOL9, FCN1, PLN, RCCD1, DYNLRB2, ZFHX3, FTH1, EIF2AK4, CCDC127, TXN, GTPBP4, RIOK3, BAG1, DHRS12, TAGLN, DCPS, SAR1A
Column: 12864_2021_7677_MOESM7_ESM.xlsx-OTMMH1_vs_OTMMH2-Unnamed_4
Caption: vs 2-year-old adult comparisons, respectively (fold change ≥2; adjusted P value < 0.05) (Table **S3**)  Additional file 7: Table S3. DEGs in seven comparable groups

Genes (1434): TRIM39, RGS16, ASB2, CHODL, PLIN3, PSMC4, CGRRF1, MYL2, PREB, MYH6, REEP5, PFKFB3, FXYD6, ZNF2, HIGD1A, TPR, SEMA3C, SAFB, KIF20A, ABRA, ATRN, COL5A2, MYBPH, DMRT2, CSTF3, ADAP2, RPS7, DARS2, NDUFA2, PAIP2B, ZFP36, HSF1, ROMO1, PGM5, MYOCD, RPA3, MAOA, URM1, CHCHD10, UBA52, DTNA, DUT, ANXA11, SAT1, TRIM55, DHX15, FH, TRIM54, NT5C3A, BAZ2B, DCUN1D5, BMPR1B, NUP62, HIF1AN, FABP3, RRAGA, VDAC1, SLC25A34, RPP38, PDHA1, RRP1B, PDE12, SFRP1, GPD2, PTPN11, MYOZ1, GPI, PALLD, POSTN, PALM, VMA12, SRSF2, CWC22, HSPG2, USP48, CORIN, ZRANB2, PRKAA1, BAX, SS18L2, RGMA, RPL26, EFTUD2, FCN2, MLLT11, THBS3, MMP28, ZFC3H1, ADSL, ESD, BCHE, UBR4, FRY, HSD17B14, TRMT1, KYAT3, ATP1A2, EXOSC10, THOC3, CAPN1, FAP, UTRN, NIPSNAP3A, BTBD10, PSMC6, SNRPB2, OBSL1, COX7B, UFD1, WDFY2, PSMD14, GPC5, RANGRF, ZXDC, SCN1B, R3HDM4, IGBP1, COL1A2, TXNDC5, TRMT61B, ANXA6, CLCN5, TRAF4, POP7, GPD1, CLINT1, CTSS, SPEG, TMEM37, LUM, SCIN, AUTS2, EEF2, SGSH, LRRC47, TMT1A, FBF1, IPO5, TMEM63B, PEPD, PRDX1, CFAP221, RAB7A, ACAD8, ITM2A, EXOSC1, CSNK1E, FKBP7, DTYMK, PTGS1, FAH, AIMP1, ZNF384, CNDP2, TIGD1, TIMM44, TGS1, GTPBP2, TROAP, TRAPPC10, TMEM14A, CERS5, EIF2AK4, RPS11, NUTF2, TSPAN5, SEC24B, NINJ2, CDH11, AKR1B1, ALDH9A1, ZNF783, PDCD5, SCAMP2, EAF2, VWA5A, SRRM1, PGM1, DNAJC3, F11R, CCDC127, SH3BGR, CMKLR1, NOL9, WBP1L, PTP4A3, INO80C, AKR1D1, CAAP1, UBXN4, MED21, TVP23B, CRISPLD1, RNPEPL1, NNT, ACOT1, JUND, PSMA1, SAP30, MRPL13, SFRP2, COX6B1, SYNCRIP, KLF4, HIBADH, URI1, KIF1C, PLGRKT, CRTC2, ATF5, GSTO1, LOXL1, NAPA, TFG, LCP1, COL6A3, NT5E, OBSCN, HDGF, GTF2H5, USP14, SPTAN1, POF1B, STBD1, CAV2, SLC8B1, GUF1, LTO1, CCNB3, VPS37B, PSMC3, HNRNPR, FKBP1B, LMOD2, MDN1, PLCXD1, MXRA5, TMBIM4, RAB5C, PARP15, PUF60, DYNLL1, TSG101, SVBP, GPATCH1, VPS13D, ASB15, EFCAB10, UBE4B, COL6A2, COA1, DAO, HAUS2, HTATIP2, VAPA, PUS3, SH3RF3, THG1L, HK1, GON4L, NDUFA7, SERP1, ABCB10, TFPI2, CLEC2D, TOB2, KEAP1, CENPE, UGP2, EZR, PSMD6, ANKRD10, MYCBP, TRDN, PXDN, NTMT2, MACROH2A2, PI16, AK1, CYGB, CSRP2, PHF20, FBXO7, HSCB, TTC32, POLDIP2, MMP25, PTRHD1, CPA3, PTK7, SLC25A29, DDX19B, ANGPTL4, TENM3, DAPK3, PPL, WBP11, ERV3-1, LTBP4, SNRNP200, ANO5, ASNS, RCCD1, USP25, TSNARE1, CNPY2, CYP3A7, PNMA2, MTRF1L, ZFYVE27, KIF1B, KLF15, CDS1, APRT, AFF3, RPL11, TTI2, BMP1, NDUFS3, ERG28, PPA1, AP4M1, NIPAL3, GAPDH, HADHB, IPO4, COL9A1, TMEM115, PAAF1, METTL18, UPB1, PPDPFL, MT-CO2, SUPT6H, NOP2, USP4, NSD2, TM2D1, MSTN, SRPK3, SSPN, CTSA, CST8, TGM1, ASMT, PLN, NDUFA10, H2AZ2, RPS26, AMFR, RNF25, NLRP3, TBCA, RNF24, STARD10, MYOG, CHCHD2, ACOT9, WAS, PDCD2, CAV1, INKA1, GNS, KLHL38, DCN, ANAPC7, UBE2R2, NPEPL1, SREBF1, CHORDC1, NEXN, TSPAN2, ALPK3, KTN1, SRSF7, BCL2L13, LAMP2, ANKIB1, CLEC3B, PBXIP1, COP1, RPL23, LRRFIP2, ANXA4, CREB3L1, ATP13A1, RHBDD1, AMPD1, SYPL2, SRA1, DDAH1, DNMT1, CCNG2, LGALS4, FSTL1, RAPH1, SYNPO2, RUNDC1, GLRX2, ABI3BP, ERVW-1, AAMDC, HSPA8, MCCC2, PSMD1, POGZ, CCT4, POLR3C, ANKRD17, AP1G1, MRPS10, DRAP1, SCRN3, TAGLN, RSL1D1, AFDN, ZMYND19, NLRP12, SPARC, MICA, LMOD3, TGFBI, CAPNS1, SOX5, PHPT1, SYNPO2L, ARHGEF15, PHF13, L3MBTL3, CEP68, TMEM119, SH3GL2, FAM78B, NFE2L1, IGFBPL1, SERINC1, ABHD4, TXNDC11, PPCS, AGFG1, BSG, SLC2A6, GJC1, HOPX, NUDT5, MRPS34, LMO7, TCP1, ACTG1, PDGFRL, DERL1, DUSP11, UFL1, TBXAS1, ANAPC13, ECI2, DLGAP5, PLEKHM2, BUB1, FKBP10, ZFP91, SNN, CSTA, DDX24, XPC, SUGP1, XPNPEP2, FREM2, ZDHHC16, RAD1, CLPX, AP1S2, CLU, PIP5K1A, KAZALD1, RRP1, CENPU, SEC23IP, TMED7, FAM53A, SCARA5, JTB, BPTF, COL12A1, SERTAD4, TSPAN3, ATP5MF, CPZ, LONRF1, PIM3, MGMT, TCF4, TRIP4, NDUFS8, COLEC12, MYH8, RGS10, SLC29A1, BAK1, ADK, FKRP, RABGAP1, CHM, IDH3B, ETNK1, MRPL14, FERMT2, PIGH, NIT2, PPP3CA, LDHA, USP7, CASQ2, ARK2N, SLC35E3, PDE4DIP, SCAMP3, CRABP2, TMEM35B, CYB5R3, ARL6IP4, SLC22A31, HOXA10, UBA1, OPTN, AP1S1, EIF4ENIF1, P4HA2, RAB5B, CDNF, AGPAT1, HBS1L, SLIT2, TRAK1, CNMD, CRYBG3, ARPC1A, HGS, EBP, ANXA5, UBE2J2, MYH9, NQO1, THYN1, CA2, SEC61A1, PSMD7, SLC16A3, HECTD1, PTGR2, PTPRS, NRBF2, SRCAP, UBE2J1, ANXA1, MYLK2, POLD3, UBXN6, TMEM123, ZNF106, RBM39, ZC3H18, RYR1, RANBP3, UBL7, FILIP1L, CPOX, FAF1, ERI3, DDX49, GSPT2, POLR1C, FUCA2, MYH10, ANKEF1, R3HDM1, TCEA2, ELOF1, ASPSCR1, RPL22L1, C1QB, TCAP, APP, SF3B3, DGCR6, SERPINH1, NDUFB3, MMP13, PDPR, NCBP2AS2, ARHGAP10, KHSRP, SNX10, NSFL1C, ASAP3, RBBP5, LAMB1, MST1, LBH, ASPM, HSP90AA1, POLE4, GCDH, WDR82, ABCA8, NIPSNAP2, TERF2, ACTA1, PNP, RPL9, GSN, TSC2, C6orf62, SOD2, COCH, DFFB, FBN1, JUN, FAM131C, WFDC1, LDLR, EIF2D, ALG3, UBB, PDF, CREB3L3, SVEP1, TRMT10B, TPT1, SERPIND1, ASB6, SMOX, GTF2I, NMRAL1, PRPS1, PSMC5, AGAP3, PGP, GALE, TXNL1, VCF1, YLPM1, HERC2, DNAJA1, ACAN, RNF40, SRI, APOBEC2, DNASE2B, TATDN1, NCAPG2, LRRN4CL, NAXD, KRT13, RNF213, COL11A1, MOB3C, HELLS, COX4I2, GTF2A1, HAX1, DDX5, RNASEH2A, POLR2J, JARID2, CETN2, APLN, RAVER2, OSER1, SH3BGRL3, PTPRU, RCAN1, LPAR4, TUBA4A, YME1L1, BCAT2, PPIC, SRSF1, GLUL, LOXL3, CRIP3, PLEKHA7, TIMM10, CACNA1G, ZNF319, DYNC1H1, PSMD12, CARNS1, MYOM1, EXOSC4, MPC1, CTSC, DBN1, DDX56, CWC25, HSP90AB1, DAP3, CSRP3, LITAF, VPS37A, KCMF1, DPM3, COPB1, RPL35A, POLR2I, DCT, SH3GL1, PDLIM4, IST1, SLC25A28, RPP30, TBC1D15, HSPB7, PSMD2, TSN, SRRM2, RPS25, AP5S1, CRYAB, MON1A, MINK1, SLC35F6, HINT1, GSTK1, ARHGDIB, B3GNT7, TCIRG1, SET, CCDC6, BCKDHB, MT-ND4, SEC22A, SF3A1, EIF4E, SP2, PCF11, FAT4, VPS39, DTD1, LGMN, CTSL, RNF220, BLTP1, OMA1, RFX5, VPS28, FBN2, CALCOCO2, MICAL3, COL4A6, PYGO2, GDI1, WDR59, HIPK2, SRXN1, LPCAT3, FAM20C, GPX2, GPS2, PMEL, ATP5PB, TRAPPC5, SYNE1, TIPARP, UTP4, PSMD13, COX7A2L, APLP1, UTP23, WDR43, MMP2, SEMA3D, RPS20, ARL1, ERCC3, SNX7, IP6K1, RBL1, PRDX2, MSL1, SRSF11, RAB1A, DHFR, ANGPTL2, ANK2, GALM, TXN, HBB, SDCBP, ATF3, CALD1, NUP35, GSTT1, PGM3, PIEZO1, ANGPTL1, OCIAD2, RETREG1, PRKCQ, MLF1, PRPF3, SH3GLB2, CSTB, NDUFA11, NFKBIE, CRIP2, GALK1, HMOX1, BAG1, COL5A1, ZDHHC2, ANKRD50, TP53BP2, TMED10, ZNF219, RHOJ, SLC25A27, MRPL11, RNF34, MEF2C, YIPF7, SRPX, RRN3, FBXO42, RPS9, NME3, SERPINI1, PEX11B, DLST, PCK2, SF3A2, PBX1, HSPA1A, MAP1LC3A, SFPQ, SMIM3, FLVCR2, TAAR1, RAPGEF1, KANSL2, ARAF, PSMD8, SQOR, STAT5B, C3, EMID1, ASB16, PSMD10, TAF10, GAS1, ITGAM, TMEM200B, CACNG1, MTRFR, DCPS, TASP1, NTPCR, CLTB, CMC4, TXNRD3, LRRC20, KRT5, REXO2, ADM, TNC, DST, FDPS, FNIP1, UBL3, NFAT5, RAF1, C1QA, GYG2, MKRN1, RPS12, ATP6V0B, UBE3C, MFAP2, MYOM2, PHLDB1, PAPLN, PSMB6, BIRC3, METAP2, FNTA, COL4A5, TNNT1, IQGAP1, CCN4, FAT1, MEFV, RNLS, FAM185A, UBQLN4, LIMS1, FLNC, PAFAH1B3, REEP1, LCORL, DENND5A, NRP1, DHRS7, DDI2, PHF12, MRPL53, SLC4A1AP, MRPS16, SCX, IFI35, EIF1AX, KLHL31, NGRN, CAPZA2, CDKN1C, ERAP1, HNRNPA0, USP13, GPX4, RPL6, TNXB, YEATS4, PFN1, IPO9, COQ8A, ACYP2, PRKG1, DUSP18, MRPL12, OAT, CRCP, IQGAP3, ACTA2, ART1, SEL1L, MAPKAPK3, AOC3, HNRNPH1, ASB12, FRA10AC1, NAA35, RBM6, ANKMY2, RNF11, VCAN, AGPAT4, ZFHX3, COMMD9, RPS19, COG1, AMPD3, ATP1A1, SYNC, SLC16A5, FBP2, ALOX5AP, GLRX, COL4A1, LAMA4, MT-CO3, PPP2R1A, PUDP, HDGFL3, UBR7, GMDS, TPD52L2, MCUB, RPL35, MYL4, MYL1, FKBP14, CETN3, OLFM1, PRDX5, NAA15, B3GNT2, WDTC1, BBOX1, RPL27, NDUFB5, NUFIP2, BRD2, AQP4, RPL38, ACADM, TACC2, KERA, RPN2, PPFIBP2, POLR2L, MYBPC1, NEB, CDKN2A, POLR2A, POLA2, LRIG3, ARHGAP35, RIPOR2, CNN1, LYPLA1, TNFRSF1A, RAB11A, UMAD1, NDUFS2, TSPAN13, DDIT4L, AMN1, SLC35E4, PTPRZ1, PRCC, PSMC1, ZC3H15, CBS, CENPW, ALDH18A1, PCMT1, NUP214, RPS28, CTBP2, SYNE2, SLC38A12, CDC42EP4, HEATR3, MYBPC3, HOXC10, SERPINB6, TIA1, KLHL29, UBE2D4, XRCC3, ABCA2, VIT, EFNA2, COPS2, TMOD3, MYO18B, TIMP1, RIMBP2, XRN2, TYMS, HACD1, PSMD9, DKK3, WASF2, FXYD1, RAB18, ATRAID, CAV3, RPL3, EXOSC2, CCN1, LAMA3, TMEM233, LIN37, SLC8A3, RGS5, DECR1, NDFIP2, CTNNA1, SYNE3, MRPL43, TMEM143, KANK1, USP24, LRTM1, SCOC, KIF23, MYH2, GPBP1L1, LRRC8D, MYH7, ITPKB, ARL14EP, PPP1R3A, MIA3, NDUFA8, ADH4, SLC2A1, CDK13, TNNC1, PPIL3, TNNT3, CDCA7, ETFDH, MGP, NUDCD3, FAU, TUBB4B, FBXO32, RPS15, HSPB1, PGAM2, CASP6, SRL, NMNAT1, SAR1A, H3-3A, TOP2A, PRPF38B, MLKL, SEC24C, ANGPTL7, PCDHGC5, MAST2, NDUFA5, GNGT1, SMG5, WDR12, RTCA, FBP1, RAC1, SMYD1, MFAP4, PPIB, PSME2, ASH1L, KAT8, PLS3, ENOPH1, GPX7, RNF167, GPCPD1, SERPINF1, KLHL41, TNFRSF6B, SF3B4, SYTL2, PFKM, CCDC137, MSRA, BAG5, RPL21, PRPF19, ANXA3, RAB6A, NCAPD3, NUAK1, ULK2, NPC2, SLC25A33, FBXL3, BACH1, FTSJ1, TEX2, PYGB, CSDE1, CLDN1, ECHS1, STARD8, PSAP, TBX15, RBP4, KRIT1, SUMF1, EPN2, GRB7, RPL3L, HAPLN3, GLO1, DNAJC1, KAT6B, UCP3, CENPV, CNIH1, ARHGEF19, SYAP1, CRIPT, MTLN, HERC1, BTF3, CEBPB, RPL39, FTH1, CACNA2D1, SLC25A15, PCDH18, LGALS1, MAN2B1, SUCLA2, PMP22, NSMCE3, PPP2R2A, LTBP1, UCP2, HOXA9, DDX18, AGL, VCL, GPBP1, ISCU, UACA, SHOX, RPS2, MPI, NFATC1, CKAP4, ALDH1A1, MYH1, DCAF15, SCAF4, SGCE, ZEB2, ARHGEF2, RILPL1, ANK3, SLC37A4, ATG9A, GRP, CFAP70, PRRC2A, MYBPC2, PLPP3, MRPS30, AOPEP, GABARAPL2, NFS1, PPARG, FCN1, NPC1, PYGM, DOCK9, DHRS12, LONP1, CASK, COQ3, OSBPL11, DPT, RRP12, PRR14, CLTA, TMEM41B, BAG3, ARHGEF10, AKR1C1, TLR1, ARPIN, HNRNPH3, XTBD1, SOCS3, FITM1, TIAL1, GATAD2B, APOO, HJV, DUSP19, DNM1, MRPS23, CSRP1, RABGGTA, TMEM216, TTN, NOPCHAP1, YPEL5, CENATAC, MAP4, EIF2B4, EPB41L2, PGD, SRSF6, NCSTN, EHD2, HMGB2, MYH4, PLTP, THSD4, TUBB, RPL29, DNPH1, ANP32E, CAPN7, GATB, WBP1, GPAT4, NME4, CAMTA1, MTR, HERC4, RNF112, ASB7, SESN3, RAB40B, VPS4B, PLPBP, TNS1, CTDSP2, RPS21, NONO, KRAS, MCEE, CCDC174, CAMK2D, GEMIN6, CCNG1, RAB32, GORASP2, SLC3A2, MYH13, ALKBH3, RTN4, GCLC, BCAT1, LAGE3, HSPA9, ECE1, PPID, MAD2L1, BDP1, LSM6, MEOX1, CUL9, PTPN1, CAMK2G, EIF4EBP2, C11orf96, VPS72, MAPK6, POGLUT2, MYL11, CSTF2, SEPTIN10, DENND2B, MRPL16, SF3B6, TAF13, AVPI1, FAIM, ACTR8, MROH1, CMC1, COL1A1, LYZ, STRN3, HDAC10, PLEC, PNPT1, PIR, ARL2, PARP14, LRP4, VWF, TLN2, PEBP1, GGNBP2, ZP3, MYO18A, AREL1, PSAT1, PDXK, PAOX, SMAD6, ZNG1A, RPL30, MYEF2, NFU1, MT-CO1, UFM1, DCTN1, LRRC17, WWTR1, KLHDC2, FGFR1, ZMIZ2, SF3B5, PTBP2, GID8, PDE4B, DYNLRB2, SDC3, EMP2, EIF4G3, STEAP1, GRINA, ARL9, C3orf18, CEBPD, UBE2D2, PPIG, NOMO1, GLG1, ALPL, KIF20B, QNG1, OSBP2, KLHL28, TMEM14C, NOB1, NID2, RRAS2, ATP6V1B2, SCO1, RCN1, INMT, ZFYVE1, RBP7, ADRM1, SLC25A12, PEBP4, ZMYM2, MYOZ3, ANO1, PSMD4, SCN4A, CRAT, ANKRD27, BAG2, TUBA8, PMVK, DPP8, KRT12, OGN, MVB12B, ESYT1, IFRD2, KIAA0408, EGFL8, VAMP5, ACAA2, SULF1, MYL7, HERPUD1, RETN, EIF4A2, HOXC4, SLC26A11, SEC24D, BTF3L4, TNFRSF12A, BTN1A1, RRM2, CTSB, OMD, NMRK2, GBX1, SGCB, ARHGAP28
Column: 12864_2021_7677_MOESM7_ESM.xlsx-OTMMH2_vs_OTMMY1-Unnamed_4
Caption: vs 2-year-old adult comparisons, respectively (fold change ≥2; adjusted P value < 0.05) (Table **S3**)  Additional file 7: Table S3. DEGs in seven comparable groups

Genes (102): GNS, GCDH, RRAGA, HERC4, RNLS, CMC1, HK1, UBR1, KLHL38, AKR1B1, PRDX3, FH, UBB, PSMC5, RNF31, USP48, PYGB, NIPSNAP2, NDUFA2, ARK2N, MRPS10, COP1, CTSC, RNF167, ROMO1, RNF24, ASB12, COX4I2, ANKIB1, NPC2, NLRP3, UBE2J2, AGL, HERPUD1, NQO1, LDHD, MRPL35, PRDX2, PRKAG3, GPI, PYGM, SERP1, ATP5MC2, UBE2J1, UBE2D4, ATP5F1D, PGM1, BACH1, RNF25, PRDX5, PSMC4, AGMAT, HSD17B14, MRPL55, RNF7, PSMD12, HECTD1, PET100, QDPR, ECHS1, LONRF1, KEAP1, GALM, MPC1, ASB15, PTGR2, ASB7, USP25, UFD1, PFKM, STBD1, MT-CO1, LONP1, USP24, COX7B, KLHL29, PSMD6, CTSS, CTSB, FAF1, RAB7A, UBE2R2, CMC4, CTSL, UQCR11, ECI2, PSMD8, ATP5MC3, RNF40, GOT1, UBE3C, ACAA2, MAOA, UBE4B, KRAS, MT-CO2, ACOT9, SUCLA2, HERC2, UBR4, WWTR1, PGAM2
Column: 12864_2021_7677_MOESM13_ESM.xlsx-Table_S9-Unnamed_1
Caption: DEGs related to glycogen synthesis and glucose metabolism that were down-regulated at 5-month-old (Table **S9**)  Additional file 13: Table S9. DGEs related to glucose metabolic, mitochondria, energy metabolism, lysosome and ubiquitination pathway at the 3-month-old vs 5-month-old group

Genes (20): PDHX, PYGB, GYS1, PRKAG2, PGAM2, PGM5, HK1, WDTC1, PGM1, PRKAG3, AGL, AMPD1, STBD1, PFKM, GPI, AK1, AMPD3, OMA1, PYGM, SDHC
Column: 12864_2021_7677_MOESM11_ESM.xlsx-Table_S7-Unnamed_1
Caption: PRKAG2, PRKAG3, AMPD1, and OXCT1. Thirty-six of these DEGs were up-regulated in G42 (Table **S7**)  Additional file 11: Table S7. DEGs related to glycogen metabolism, glycolysis process and energy metabolism at the G40 vs G42 group

Paper: PMC8138932 (part 2 of 2)
